Source: Rummagene, which extracts columns of genes from supplementary tables. Genes are given as human symbols even where the study used another organism, and not in the table's order.

Genes (8): RAB8A ISCA2 FAT1 CDA SAMD1 IFNGR1 TDRD6 SCN4A
Column: EPI4-9-951.nxml-TABLE_1-Gene

Paper: PMC11145607
